Paper: PMC9289449
Source: Rummagene, which extracts columns of genes from supplementary tables. Genes are given as human symbols even where the study used another organism, and not in the table's order.

Column: Table_2.xlsx-Sheet1-gene_name; Table_3.xlsx-Sheet1-gene_name
Caption: glycolytic enzymes PKM and PGM1 and the TCA-cycle enzymes MDH2 and CS (Figure S9; **Tables S2**)  Click here for additional data file
Genes (63): HACD2, HDAC8, IL1B, RPS6KA1, PIK3R1, PFKP, HDAC4, HDAC1, PGM2, HACD4, HDAC5, ELOVL6, ABCA1, KDM5B, PIK3CD, MSR1, NR1H3, ABCG1, HDAC7, HDAC6, KDM5D, HIF1A, MVK, MTOR, SETD7, IGF1R, RPS6KB1, IGF1, AKT2, PIK3R2, SUCLG1, PIK3CB, HDAC3, ACACA, KDM5C, PFKFB3, SDHD, KDM5A, SDHB, PGM1, FH, HDAC10, FASN, GLUD1, CD36, SDHC, GLS, HK2, EIF4EBP1, TNF, MDH2, SDHA, HDAC11, HDAC2, PIK3CG, CS, HDAC9, PKM, CCL2, AKT1, HMGCR, PIK3CA, IL6
